Paper: PMC11914262
Gene lists read by software from the paper's tables and supplementary files (Rummagene). Names were converted to human gene symbols, whatever the organism studied; row order is not kept.

Column: 41398_2025_Article_3304.nxml-Table_1-Gene
Genes (13): CHD2, CPLX1, GABRA1, GABRB3, GABRG2, HCN1, KCNA2, PCDH19, SCN1A, SCN1B, SCN2A, SCN8A, STXBP1

Column: 41398_2025_Article_3304.nxml-Table_2-Gene
Genes (10): CACNA1A, CACNA1G, CACNB4, GABRA2, HLF, KCNQ2, POLG, SCN2A, SCN8A, SCN9A
